Gene lists read by software from the paper's tables and supplementary files (Rummagene). Names were converted to human gene symbols, whatever the organism studied; row order is not kept.

Genes (261): RPL6, XPOT, USP48, ATG2A, CLDN6, VARS2, RAC3, NAP1L2, UBE2V1, IGSF9, KLHL28, RAG2, CYB561D2, NUDCD1, HSD17B6, BICD2, CYB5D1, ADSS2, PELI1, SYT3, UPF3B, TMEM70, AKAP8, TACO1, PAFAH2, CMAS, GPBAR1, ZFYVE19, FDPS, AAMP, H3-3B, ETFDH, STK25, PRUNE1, RABAC1, TRMT10B, PRIM1, KCNJ14, SPACA4, ANKAR, VPS50, FBXO9, ELOC, CILK1, CTDP1, NENF, VEZT, CDH12, DNAJC17, TTC32, CHCHD4, RAB29, NUCB1, SLAMF9, SRSF2, EEF2, ST8SIA5, SNX1, ATP5F1A, CTF1, CACNA1F, NUDT13, MED24, SRPRB, FEM1A, RANGAP1, M6PR, CDK12, ABI1, EDEM3, PSMA2, FEN1, CLPP, HAUS1, SHMT2, FKBPL, INTS6L, SPHK2, ZNHIT1, CHCHD6, ERO1B, MAP3K10, KPNA1, ZSCAN22, NCLN, SP140, TNFRSF12A, PCM1, BET1, TMEM43, RNF10, RSBN1, SMARCAL1, MYNN, AP2S1, FGD6, LARS1, ELP6, POLRMT, SMPD3, TRUB1, DAPK3, HEXB, HSPA13, ITPR1, ZFP28, RPL18, ATF6B, ERP44, EXOC4, THAP11, SMCR8, ATG9B, YIF1B, TIAL1, FKBP1B, SERPINI1, TMEM125, PLOD3, GTPBP8, MRPL54, ESPL1, RABEPK, HBP1, RTTN, ZCCHC8, HIKESHI, GATB, AHSA1, THOC6, PGAM1, COQ5, DFFA, ATP11C, DCTN2, SLC25A19, UBL3, CHCHD1, PLAA, EIF4ENIF1, TSSC4, TMEM115, ZC3H11A, ABCB8, JOSD2, ZBTB7A, TRPM8, UNK, MAP2K6, PACC1, SEC11C, WBP2, OASL, ATP5PO, CPAP, ZFP1, DTX2, PHF12, DNAJC12, TOP3A, ING3, NPRL2, CDK5, ADCK1, CALR3, INVS, RANBP10, GTF2H4, TIMM13, SPC25, PNKD, SLC35B4, TMEM88, HTRA2, C2CD3, QTRT2, CENPB, PLEKHA4, CRNKL1, MFSD11, AUP1, THAP3, BTRC, KIF5A, FOXA3, THYN1, VRK3, APBA3, ADAT1, BUB1B, ALKBH7, SLC4A2, GSK3A, BANP, SERTAD3, DQX1, GRWD1, ALKBH4, ZNF260, RBM38, HCFC1R1, PSMD5, ABCF2, HSCB, RTN2, SPEF1, NFKBIB, GRK4, ABL1, PEX14, SIRT2, UBAP2, HIGD2A, CFDP1, PDE6D, NUTF2, SFXN5, BCL7C, NOP14, IFNA13, COIL, RDH11, MRPL32, CHEK2, SFI1, TULP2, LRRC45, SF3B2, IRF2BP1, TSNAXIP1, FBF1, GPKOW, COMMD9, ACTRT3, TMOD3, COPS7B, SEL1L, NUP153, CEP97, MRPL34, NDUFV1, KCNK6, HSBP1, PPME1, PPP2R5B, ZNF235, LMAN2, CALCOCO1, PDCD10, BST2, PHF13, ABHD8, OSBPL1A, FYCO1, UGT1A1, ACAD8, PHB1, ATPAF2, ACER1, RGS14, GAL3ST3
Column: mmc3.xlsx-Target_Expression_Nkx11_5-Unnamed_1; mmc3.xlsx-Target_Expression_MHC_11_5-Unnamed_1
Caption: E11.5, with only a few genes exceeding the 2-fold threshold (Figures 5A–5C and S6; **Table S2**)  Table S2. GSEA Analysis of Ronin/Hcf-1 Targets in Control versus Nkx2.5-Driven Ronin Knockout Heart Tissue at E11.5Shown are the Ronin/Hcf-1 targets ranked by their enrichment in expression level in controls versus knockout heart tissue. The heat map in Figure 5G includes the top 50 genes enriched in control hearts. ES, enrichment score

Genes (207): SRPRB, SPACA4, CYB5D1, ERP44, LMAN2, RANGAP1, PDE6D, SHMT2, UBE2V1, HSBP1, ZCCHC8, ATF6B, RABAC1, DTX2, BICD2, TSSC4, UBXN4, SLC4A2, SLC35B4, CMAS, BUB1B, SEL1L, ZFYVE19, CTF1, ATP11C, PLAA, NUTF2, KPNA1, PRUNE1, ABCB8, IFNA13, KCNJ14, FKBPL, NDUFV1, XPOT, CYB561D2, AP2S1, ADCK1, AHSA1, ZFP1, ING3, QTRT2, COIL, GATB, COQ5, ABHD8, GRWD1, TULP2, COPS7B, CDH12, NUP153, AAMP, TMOD3, FBXO9, PSMA2, SPHK2, GTPBP8, RGS14, IGSF9, RBM38, EEF2, ELOC, THYN1, POLRMT, GTF2H4, CHCHD6, CLPP, CFDP1, MRPL32, SF3B2, SNX1, RPL6, PHF12, ABI1, RAB29, NFKBIB, IRF2BP1, HSPA13, PELI1, GSK3A, DQX1, COMMD9, ESPL1, NUCB1, PAFAH2, SMCR8, FBF1, ACER1, FEM1A, BTRC, CLDN6, TNFRSF12A, NAP1L2, WBP2, AKAP8, THOC6, ATP5PO, ATPAF2, RTTN, AUP1, FOXA3, TIAL1, RNF10, CPAP, VRK3, FYCO1, CHCHD4, SIRT2, S1PR4, SLAMF9, TMEM88, FGD6, RSBN1, MAP2K6, ATP5F1A, NPRL2, STK25, BANP, RDH11, SLC25A19, MAP3K10, HCFC1R1, CHEK2, ABCF2, PHB1, ST8SIA5, ANKAR, SERPINI1, EIF4ENIF1, FKBP1B, LARS1, DNAJC12, CACNA1F, GPBAR1, THAP11, MRPL54, PLOD3, DFFA, DCTN2, HAUS1, RPL18, RANBP10, DAPK3, SRSF2, CHCHD1, ADSS2, FDPS, KCNK6, MRPL34, SFXN5, SMPD3, KIF5A, CENPB, H3-3B, PCM1, UGT1A1, ZFP28, ADAT1, PHF13, ETFDH, PSMD5, TRPM8, MYNN, SERTAD3, NENF, VPS50, UBAP2, ACTRT3, PLEKHA4, APBA3, TMEM43, RAC3, CILK1, PEX14, BET1, TSNAXIP1, BCL7C, NCLN, INVS, PGAM1, FBXL19, FEN1, PDCD10, UBL3, RAG2, USP48, CRNKL1, TOP3A, ZNHIT1, TRMT10B, HBP1, CDK5, OSBPL1A, GAL3ST3, BST2, PRIM1, ACAD8, UPF3B, ITPR1, CTDP1, NUDT13, M6PR, GPKOW, PPP2R5B, HEXB, SMARCAL1, SYT3
Column: mmc3.xlsx-Targets_GSEA_Nkx11_5-Unnamed_1

Paper: PMC5695914
